Source: Rummagene, which extracts columns of genes from supplementary tables. Genes are given as human symbols even where the study used another organism, and not in the table's order.

Genes (42): BACE1 JAK3 OPRK1 DRD2 ROCK2 MMP10 PIM2 HDAC1 PIK3CA MTNR1A HTR2A JAK1 ROCK1 BCL2L1 PRSS1 PIK3CG HTR1A CYP11B2 TMPRSS15 AKT1 F7 OPRL1 CYP11B1 OPRM1 DYRK1A JAK2 BACE2 BRAF OPRD1 PARP1 MMP13 CDK2 DRD3 CSNK2A1 DYRK1B MTNR1B GSK3B PIM3 PIK3CD BCL2 PIM1 FGFR1
Column: 13321_2023_720_MOESM5_ESM.xlsx-Hitpick_V2-Predicted_Known_Target
Caption: from SwissTargetPrediction (from ChEMBL24) annotated as direct binders with the high activity (Ki, KD, IC**5**)  Additional file 5. Results and performance of our model and alternative state-of-the-art target prediction tools on the validation data from SwissTargetPrediction

Paper: PMC10123967
